Paper: PMC5940770 (part 11 of 49)
Gene lists read by software from the paper's tables and supplementary files (Rummagene). Names were converted to human gene symbols, whatever the organism studied; row order is not kept.

Column: 41598_2018_25357_MOESM4_ESM.xlsx-Pathway_database-Unnamed_27
Caption: we queried the induced DE genes in the MSigDB database32. Nine of the top 1**5**  Supplementary table 5
Genes (1109): GMEB1 FGD4 FARP2 CDKN1B RAG2 AKR1D1 ARIH1 TPM4 NUP50 THY1 GCG CCL4 PPP3R1 PAX2 SLC34A3 MMP11 BIRC5 POLR3GL ACOX1 DUSP4 NEU1 ANPEP ATG4B CLDN3 FGD2 NCBP2 OPHN1 FOXK2 STAR SRSF3 EIF5A SAMD4A KCNH1 DOCK2 CEP70 PIGZ PDYN SYNE1 AGGF1 BNIP1 MADD SRSF2 PFKL ARID5A PPP2R3A GHSR PARD6A SH3GL2 TNF HDAC4 AGRN H2BC11 ALK HADHB UBE2V1 PIK3CG ARSG CDKN2A HERC1 STK4 H2BC9 ERBIN PRKAB2 SNAP25 SLC22A3 OR10H5 PSMB1 LRPPRC SIAH2 RNF144B BRCA2 STAT2 ARHGAP36 DUSP1 PEPD POLR2I UBE2E1 DSCAML1 IL12B PSPH TAB3 CCDC88A NRAS FAM174C EIF4A2 IFI30 SSTR3 HSD17B3 AQP8 CYTH4 IGF1 TRPC3 KAT2B SNRPD3 COL5A3 SLC6A7 ABCC2 AGO1 GRM1 SOS2 ORC1 CDO1 POLR2J EIF3C PLD1 ATF3 TNP1 PEX10 NNT IFNA17 SLC25A10 BCLAF1 PLA2G4B CKS1B GATA1 FGF18 CCL16 ENO1 ATIC NDUFS2 PRKAR2A TOLLIP CABP1 USH2A CABP4 BCKDHB CDKN2D PGM2L1 SEC24B CDH5 CD2AP MAP2K1 BRSK1 STK26 CENPO H2BC17 CYP4A22 ANXA5 KIF2C RANBP1 BCL3 GP1BA ARCN1 PDPK1 PSMB10 PIK3C2B CHMP1A CCR2 EPC1 MED14 INHBB ALDH4A1 ACLY GAK CHAF1A SPHKAP NKX2-6 ZFYVE9 DRD4 RPL26 HLA-DRB4 BMP15 COG2 ACVR2A CLASP1 PARN C5 PARD6B FTL MAPK8 GALR3 IKBKG CDK4 CCL22 GLRX2 HNRNPA0 CITED2 ADORA1 MAT2B PRKACB DPYD GPAM AKR1C2 ATP2A3 GATA4 ATXN2 NARS2 PNMT MEF2D CASP8 MEF2C KCNH4 AGFG1 MEX3B COMP NFKBIE STAB2 CDK2 DCBLD2 FBXO5 API5 IL4I1 ERCC3 PDIA4 MAPK3 TBX3 HTR2A COX6B1 CACNG7 SLC9A2 SMG6 ERGIC2 MKNK1 IL36R MAP3K14 CHAD H2BC3 DHRS2 KNTC1 SULT1C2 BRF1 PCDHB5 COL3A1 RNPS1 IFNA5 SUGT1 LDB1 GPAT4 SKP2 CDC6 H2AC6 ORC4 ATP2B4 COL13A1 CD3G RAD23B MDH1 LIPC RFC4 ERLIN2 KHDRBS1 SLC38A5 ERCC8 ADRM1 DCTN2 PPP2R5D PSMB8 SMC3 ZAP70 PIGF BAK1 CD59 TRAF2 SENP2 BGN AGER CCNT2 KPNA3 CASP1 MAPK1 GNAI2 CHUK AMIGO1 HS2ST1 SET CYSLTR2 PELI2 GCNT4 ITGA2 INPP5D CBX4 GABBR1 NEBL MAN1A1 SHC1 BTRC SPRR2E NPHS2 EGFR RSF1 STRADA SLC7A3 KCNJ3 TUBB4B PPP2R1B SLCO1C1 UGT2B4 RAB26 PIGU CTBP2 IL18 ANGPTL4 GAPDHS GSK3B TGFB2 ARRB2 CENPK MCF2 GSTP1 CPSF6 GALNT16 KCNA5 MYC HNRNPF TKTL1 B3GNT5 MT-ND4 STATH KCNJ8 ATG4C PRIM1 NDUFS3 ATP2B3 ICAM1 HUWE1 HEXIM2 GTF2F1 PRKCG CX3CL1 CASP3 RAF1 SPG7 DYRK1B SH2D2A ALG12 CEP57 IQCB1 DCT CHRNB4 MED24 SPINK5 PSMC3 COX18 CHRNA7 MBL2 COX7A1 OR10A3 MAPKAPK2 LDHC PRLR ITGB3BP UBA1 CCL7 GATA6 NCOA6 LMAN2L GRIK4 CACNG1 HLA-DRB1 BAG4 C3 FANCD2 FOXN3 AQP9 PRSS2 ABCD3 IFNA6 ASNS GBP2 GNB1 NR4A1 KCNB2 PTPN22 CREBZF KLK1 H2BC15 NR3C2 B3GALT5 CELSR3 PSMC1 ATXN3 CHST1 SUCLG2 CREB1 ANXA1 ARHGEF11 UGT1A1 SLC22A12 APOA5 KCTD13 CDX2 TCEA1 PRKACA AFAP1L2 CDIPT KCNA4 B4GALT7 ITGB3 MAP3K9 PSMA7 SDHA CYP2S1 SMAD3 LTB CTSL CA5A MERTK CD40LG GTF3C4 COL6A3 ECH1 MMP9 UQCRC1 BRD7 ACTR1A SYNRG FLT3 CHST15 POLR1G CDC23 NUP93 ALDH5A1 GRB7 PIK3CA MAPK14 ATG4D ATP6V1G2 GRIN2A PNPLA3 PDX1 FGF8 ERCC2 BDKRB1 SAR1B CXCL12 STX1A ERP44 PPP2R1A NME3 GABRA2 CYP24A1 SGCB PPP2CB GNG2 DUSP8 HPS1 MYO6 MLNR RPL17 ATP8A1 FASLG PAM HLA-B PRKCA DPYSL5 IL17F AP1S2 PSMB6 GNG8 PIGS ETNK1 TERT SFTPD PSMA5 IFNA4 DEDD2 FGF9 CCL23 CCKBR ATP2C1 RAC1 EIF4B GTF2A1 NAP1L4 HLA-G PGM5 KCNMB4 EIF2AK3 SNAPC1 IL18BP NDUFA13 HRAS IL9R HMGA2 PSMA4 BLMH STIM2 CACNA1C RAD51C MAN2A1 RPS6KB2 CREB3L4 ARL4A FPGS CRIPTO PTK2B PRELP CKLF SUMF2 PSMC5 HADH FGD6 CYP4A11 PRKAR1B CALM3 IRS2 PSTK MYO3A THRAP3 GPI SFTPA1 SMG1 RIOK3 CFL1 UGP2 ATRX CCL18 POLR2H ACTR3 KLK8 EIF3E POLR2B CCL19 CLDN19 RELA UBE2C FASN ERCC4 CLDN17 PRMT1 SMURF1 DNER MTHFD2 POLR2E CD74 ATP7B RAPGEF3 IRS1 BAG1 NCOR2 PPP3CB SOD1 CD63 NOS2 HRH1 PSMB7 TBXT PRNP PXN PKD2 DGKI BECN1 C8A ARID5B TNRC6A ABCD2 CAP1 ITPR2 COL1A2 SMC1A AIFM2 ALDH3A2 KL AKAP7 SOS1 CDKN1A ERCC5 TPST1 PIGK DYNC1LI1 PLEC PIPOX ARFIP1 GTPBP4 FGF4 ROCK2 POU2AF1 DPAGT1 APBB1 RPA3 MAN1A2 CD9 GNAI1 PDE4C WAS RHOG CDC45 NT5M NRDC APC GLS RASSF9 GPCPD1 PSMA6 CITED1 GALNT5 CGA CASP10 DCTN1 BCL10 CNP DAZL TLN1 NUP133 DNAJB9 GJD4 DNMT3L CALCA B4GALT3 PSMB9 LY96 IL9 NUP88 TNFRSF10A VPS4B DFFB ASL MAPK15 PSMA2 CCNB1 KATNB1 EXOSC4 CETN1 UCK1 ALOX15B NDUFS4 CSTF1 BRIP1 VEZF1 UGT1A5 KAT8 PAK3 AZU1 IFNL1 LCP2 TAS1R2 NFATC2 CHIA NUP160 MOV10 EXOSC10 CCND2 ZER1 HIF1A KLB RASAL2 CD8B CSGALNACT1 ECPAS DEGS2 TAF5 ITGB2 DOK1 ANGPTL7 NMNAT2 DEFB114 IFNA21 SLC16A10 PROC CCNB2 ERCC1 BAIAP3 MET PRKAR2B AGA FBXO3 LEF1 SYK EXOSC2 MAP3K2 PGM3 ACADVL MTOR UBA7 PRG3 IL15 MAP4K2 SMAD2 CLDN20 ANG TINAG TFG ATP8B1 CEBPG TPR USP11 MCM6 HCLS1 PYDC1 UBE4B SGMS1 ASIC2 SRGN IL1RAP PIP4K2B EGR1 CREG1 ELAVL1 ACVR1C ATP7A GNAS TENM1 HADHA CNGB3 FOS FLII PNLIP HSPA8 AFF3 P2RX4 PACS1 CSF2RB CDKL1 FGF7 CAMK2A ORC6 IDO1 CALM1 POLD4 CTAG2 ATF7IP CACNG2 KCNA1 LTC4S LDLRAP1 HDAC7 METTL6 TESC PGLYRP2 MAST1 MYL6B FLOT2 PIK3CB CARD9 APOA2 ICAM2 FRS2 MRE11 CXCL8 LTF NR0B1 CCL2 NCAM1 BDKRB2 STAT3 GNG7 PLPP2 KCNC4 ST8SIA1 CTSG FGFBP1 DAGLB CDC16 HCRTR2 PYGM ARRB1 NSD3 FUT4 HNRNPC IKBIP POMC CDC25C CHST2 POLR2K TGFB1 PLA2G5 PDPN NFATC3 CDC14A CRTC1 RFC1 MAP3K7 POLE EPHA2 PAK1 H1-7 TRPM2 CCKAR KIF3B APRT EZR ESR1 IL1B COX6A1 RPL29 TCF12 SIRT5 CRAT GNB2 PDIA6 DSE SLA2 LPL TOP3B CLDN14 TAF4 RPS6KA5 CHRNA2 BMP6 COX7B KCNJ4 LEFTY1 TARBP2 ALG8 BOLL CDKN2C BCAR3 PLA2G1B BTG2 CACNA1S AVPR2 ERAP2 NRCAM BUD23 TFDP1 KAT7 MDM2 ATP2B1 GCNT3 FEV CAP2 ARFIP2 TNNI3 CRKL EIF1AX PFDN1 PRKDC CTSO PGGT1B NUP42 BST2 SPHK1 ALOX12 BFAR NUSAP1 HMGCL HMOX1 NDST3 KRT1 XRCC5 CACNA1A ASAP2 APBA1 YWHAH FCGR1A BNIP3L FAF1 SRSF1 GNG3 NEDD8 DRD5 HLA-E SLCO2A1 MPV17 PIP5K1B UXT GRB2 BUB3 H4C3 CDK10 SLCO1A2 CLDN1 TRAF6 MAPRE1 NTHL1 NF1 GPHRA B4GALT6 SLC7A5 UBA52 ATF6 GUK1 STAT1 ALDH1A1 FYN ASH1L CYP2J2 CD28 FGF1 STT3B EPB42 CASP7 HMGB1 STC1 INS SPN ME1 CCR7 H2BC5 NRXN1 CUL3 CTNNB1 IL5 HLA-DRB5 C2 NOD2 PSMA1 IFITM1 CCL8 HSBP1 CPNE3 ADRB3 CMKLR1 MAP2K6 PRKCI CRHR2 TERF2IP COL9A3 NF2 OPA1 ERBB2 DEFB125 CDH1 PI4KA GUCY1A2 CHMP7 CDK5R1 NAPA PMEPA1 KLKB1 EPOR APP EGLN2 PCSK7 CACNA1D AP2S1 PLCG1 WNT1 MYF6 CADPS ARPP19 GCH1 SHH CD80 CELSR1 ARAP1 IP6K2 PARP1 IMMT MAP2K4 IPO5 COL4A3 SF3B6 HTR1E JAK1 IFNK DHX15 BCKDK NXT1 LSM6 ARL4D VAPA MAP2K3 ADAM8 RPL28 PICALM PEX14 PLCB2 EIF4G1 IL4R XPO5 KLK2 IRF7 FADS1 NPY GPX1 PIK3C3 CACNA2D3 CAPG TBCD CARTPT SELP STEAP2 XYLT2 IL6R ADCY7 CHRNA6 PLA2G15 ECD SLC3A1 F2 TSSK4 PER2 SF3B3 CNTRL IFNA8 CALCR EIF3I NCKIPSD SLC25A12 ADGRB1 SRC ATP6V0C COG7 FBXW11 FLT4 CIAO3 FKBP5 CACNB3 KIF23 SREBF1 ARSK MFN2 CD79A RAD1 CORT VCP DAG1 NLRP12 PRKN IFNGR1 IL7 MDFIC RPS6KA6 ST3GAL6 ATP4B E2F3 B2M FGD1 ATF7 BNIP3 PIN1 IL20 CACNG4 MED1 SMAD4 DEGS1 PSMC2 NT5C1B LAT MT-ATP8 IL21 FGFR1 CAPZA2 PREX1 MRPS11 PKN1 DGKE HK1 BCR SLCO1B1 SUV39H1 SEH1L BAX AKAP8L HCCS PSIP1 EP300 ICOSLG CYP7B1 TANK COL4A1 E2F2 ATF4 TAF2 TYR CACNB4 ARFGAP3 CYP3A43 NECTIN3 SLC7A9 RHOA ATP5F1C GNB4 CA12 FGA GSTM2 COG3 NUP62 GMDS COL9A1 SLC5A7 ANGPTL3 SEMA6D TRIP12 SMC4 POLR2D STX8 COL4A4 ESRRG CHD4 NFATC4 CYP3A5 IL10 IKBKE DEDD EIF2B5 ILK CORIN PTK2 SLC20A2 NCBP1 GNGT1 HS3ST3B1 SLC22A6 CYP2A13 COL1A1 TNK2 H1-5 SLC7A6 GOT1 RAN NRG1 CALML5 RALGDS ARTN ACP2 CHRNB1 ZNF143 ADM EIF3D MYH9 APOC2 TAB1 APAF1 SRF SERPINB6 CCL21 MCEE

Column: 41598_2018_25357_MOESM4_ESM.xlsx-Pathway_database-Unnamed_28
Caption: we queried the induced DE genes in the MSigDB database32. Nine of the top 1**5**  Supplementary table 5
Genes (1068): PIGT GAD1 LAT2 IFNA5 SF3B2 HMGCS1 BNIP2 MYO6 MED15 MT-ND4L POLE RHOB KDM4A SLC22A4 MAN1B1 CDK2AP1 BLMH PPP2R5D CTNNB1 BTRC TBX3 MMP1 RBP2 OSM THEM4 ASAP3 CHST3 CDKL2 ATP11B CACNB1 PAK4 BCKDK SLC6A2 MAP3K5 ARF3 KISS1R MYH10 CPQ POU2F2 CELF3 GP1BB CDK6 MYH11 SGCD ATP1B1 SF3B4 CDC7 ABCD3 H2BC12 STAT3 AGGF1 CDIP1 CDKN2A MAP3K7 CHRNB2 COL17A1 TPP1 ASH2L HS3ST5 HMGB1 TNK2 SMC3 GNB5 IFNA6 ACAT1 PEDS1-UBE2V1 COL5A3 EBI3 PAG1 PPARGC1A INS CCKAR OR10J1 SLC27A4 ING4 MAD2L1 NCAM2 ANXA1 C3AR1 RPA4 OCLN AKR1C3 TAB2 NT5C2 ABCC3 NUDT4 NUP153 ELMO1 CD9 AKT1 SLC7A7 DCTN3 ASMT ARNT2 CADM1 KCNA5 CCL5 TYR NCK1 MED11 NPLOC4 CACNG5 ATF7IP ERLIN1 ACVR2A PRKACB BACE1 FSTL1 RNF14 EPM2A SFTPD CLDN1 CD24 MEF2D COG4 IGFBP3 CREB1 ANGPTL4 PTPN13 FBLN5 KNG1 ARL4C MAPKAP1 COL1A2 CCL8 MLYCD GP9 SYN3 BAP1 STX12 HSPB1 POLR2E CALCA ST3GAL1 BDKRB2 CIT FGD3 SLCO1B3 GRB7 KATNBL1 MAP1S SDHA CAPZA1 ST8SIA3 PIK3C2A GNG3 FGF10 ASPA UCHL1 NEXN PSMA7 CCR2 ERGIC3 ALDH1A2 PPARA EXT1 GAB1 RPL27 AMIGO1 COX17 PPP2R1A RABGGTA ALPK3 SYNRG LARGE2 CYTH3 NDUFA2 ATP2B3 BECN1 CCL20 TRAPPC4 PIK3CB EIF3D GNAI3 SNAPC2 LIPE CHRNE GPC1 AXL ASIC1 MACROH2A1 PIGG DLG1 PLA2G4E H4C1 RFC5 IFNGR2 THOP1 SORBS1 DOLPP1 NEFL CHIT1 HRAS C1QBP CNTN4 PLCB3 COL9A2 VWF POLR2A NR0B1 MBL2 UGDH RANBP2 LEF1 CABP2 TFIP11 HNRNPH1 RAD17 GPD1 UROS XRN2 CYCS STATH PPFIA1 COX6A2 LFNG PPP2R3B CCL24 EIF4B CACNG2 BPTF APOE SMAD4 SEC24C JAG2 IL1RN POLR2L RASA1 SNUPN RPL29 MALT1 MS4A2 P2RY1 WNT1 NOTCH2 PPP3CA IFNLR1 ADAM9 MRC1 SMTN DPM1 PSMA6 DR1 RAC1 CACNA1F ATP8A1 CLDN15 BRD8 NAPG RAB13 FGF5 TERF1 PIP5K1B PLA2G4B NOS3 CHEK1 CITED2 RICTOR CCL1 ORC2 ATG4C BAG4 COL11A1 CSN2 ANXA4 NFKBIL1 GCGR ATP6V0C GRM5 IL5RA CACNG1 KCNK1 EIF3E EIF4E PCBP1 BATF3 HPS4 EIF2AK2 POLR3H TRIP6 APOF PIK3CA PLOD1 MCL1 SMARCE1 PHLPP1 ATP5F1D SLC4A11 NLRP12 KPNB1 NFAM1 TRMT11 BMP7 PLD2 ELP1 CALCB BRS3 LIF TNFRSF1A POLR2F GRIN2B STAG3 NRAS CA2 API5 ERCC4 CDC42BPA MCCC2 RAD51D DNAJC3 GPAT2 CDS1 PEX11A CDC42SE2 PDE1A AGO2 BTC ATP7B TSNARE1 AP2A1 ANKRD1 UGT2B7 CCL19 GFAP LDHD GRIK5 PMAIP1 CASP14 NME4 ARHGEF10L LUC7L3 DYRK1A TFPI2 ABCG1 ATP8A2 EXOSC5 TRIP12 NXF1 IL27 TNRC6B FARS2 LMAN1 CROT SLC25A1 FGD5 IRF2 BCL10 TNFRSF10B UBE2D1 SARDH NDST4 PSG1 GNGT1 APPBP2 DAGLA CYP7A1 FGFR2 LMX1B SMAD3 HS3ST1 STX1A PSMA2 SLC3A1 SPN PARS2 NFATC4 MMP12 CAMK2B NF1 KCNA6 PGLYRP3 ALDH5A1 RNF217 OSGIN1 ETNK2 GLMN CD81 STC2 EGFR PEX14 MAPK8IP1 CLN6 PTCH1 ATRX PDX1 ENO2 PARD6B GCNT4 B4GALT4 GDA SIGIRR ALOX15B NDUFS3 PFKM TUBB6 STARD4 PRKACG IL3 PSMB10 ELANE HEPH TRPV5 CREBBP LDLRAP1 SOS1 HADHB SMAD7 HOMER3 KLB BICD1 SLCO2A1 FGFR1 VTA1 PRKACA MAPK3 NUP88 MAPK14 SLCO1B1 ZBTB32 MAP2K2 CACNA1B NOTCH4 MAN1A2 SLC50A1 UGT1A6 STAB1 COG7 DMBX1 CLDN10 IL6 UQCRH NRG2 PSMA5 APBB2 MAML1 TAPBP PPM1A PCYT1B DHDH AVPR2 IRS4 STUB1 CHST11 PENK CACNG8 PKLR SUMO3 LEFTY2 GCG TIMP1 CHRM1 POLE2 POLR2J COL4A1 STAT2 RASGRP3 SLC6A9 MEFV APRT KCNE1 TBCE H4C4 THY1 HNRNPR APBB1 MAST2 SRC RAPGEF4 NCF2 NECTIN4 PSMB8 RB1 ATF4 GLYAT PRKCB MDH2 IKBKE ENPP7 HTR2B TGFBR3 OPRK1 MAPK4 POLR2K XRCC2 CHMP1A TOP2A SLC7A5 UBA52 PRIM2 SST BAAT RFX5 ZAP70 COL6A3 CHRNA7 PIF1 MAP2K4 CERCAM PSMC6 TAF6 FOXN1 PIGV GALNT15 PIK3C2G EIF2S1 COX7C RALA LTF GABRA3 PPY NCOA6 SIRT1 GSN ATG4D CDK7 INPP5D CASP3 ORC5 SNRPE PELI3 GPX2 APH1A COL2A1 MAX PAK1 NDUFS8 AGER SRGAP1 SPDYA MIPEP EXOSC9 H2BC5 LCMT1 CASP8 RUSC1 KCNH2 DGKQ GBP4 HDAC1 NET1 HPRT1 APAF1 GNB1 KIF3C SCARB1 RRAS PI4KB TAB1 CCL11 CDH13 CYP26A1 CYP3A4 PREX2 OR10A4 HK2 PPP2R1B GSTM3 LIMK1 ANLN ARHGAP27 EEF2K TGFB1 PAK2 GAB2 PSMC1 CX3CL1 KCNC1 HPGD GRK2 FEZ1 ARFGEF1 YWHAH S100A11 BARD1 ATP8B1 MAP2K7 ERN1 HLA-E TGFB2 LDB1 EIF1B PMM1 BACE2 HLA-F SHC1 IL12B F2R PTPN3 GNG8 CNKSR1 CYP2A6 MX1 EVL KLK2 RPS14 RAMP2 PSMA8 RAF1 GOT2 XPO1 ECI2 COL4A2 SIRPG IL12A AHSA1 CUL1 UBE2N HIPK2 PPP1R12B NNT ERCC1 EDF1 PSEN1 CDC6 MRPL32 VKORC1 P2RX7 SLC9A3 NEU2 NUFIP2 ARF1 ARFGAP3 SH2D3A CALM2 CTCF EPGN CENPP CASP9 AQP9 KCND3 ERCC6 B4GALT7 POLR2I TKTL2 BMP4 CDK2 BFAR GCK GSK3A ITGB3 CACNB4 BRSK2 LTC4S BLNK FASLG PSMB7 PLCE1 CA5B XRCC6 PCBP4 HNRNPD CRHR1 CARTPT CRTC1 CBL CCDC88C IFNA4 GNB2 C2 NR4A1 SLC6A14 ERBB3 MC1R ARID5B GNB3 DUSP11 NF2 CLCF1 CCP110 CLDN18 CNTROB RPL10 BRAF SPINK5 NCOA1 DRD5 ANXA9 ARHGAP10 PLA2G2A CHRNA3 NFATC3 TBK1 ITGA1 CYP3A5 TAF5 CUL4A FGF19 IL18 ALG2 COX7A2L NFKBIE CRK AGT SGMS2 CD14 BDKRB1 ICAM2 GTF3C5 FKBP6 NRXN3 ATP1A1 FOXP3 SRSF4 ACOX2 PLA2G6 DPYS SLC2A4 AMFR H2BC9 APOA4 PRMT5 CDC14B PRKAR2A PSMA3 MAPK1 DRD1 LIMA1 JUN CKLF KRT2 CSTF2 KIF2C SMAD1 STAT5A NDE1 FOXO1 BET1 TNFRSF25 KIN TP53 GTF2H3 HADHA NPPB CD80 IFNG CD55 EGR1 YWHAB DGKA PLA2G4C HLA-DRB3 CTSB CCL23 CAV1 COG3 POLR2C NKX2-2 E2F3 PRKAR2B CD74 CENPL BMPR1B CDKN1A TCF3 IGF1R CCND3 DEFB126 SPRR2F KLK8 NUP93 KCNJ5 CLIP1 EXOSC3 ETF1 STAT1 H2BC17 DERL2 NUP85 CCL2 SVIL TAF5L GH1 PLCB1 CLDN2 INPP5E MPST OGDH IL2 TRPC4 RELA FBXO7 CALML6 B3GNT6 HSD17B6 KALRN ATP2B1 IDO2 MED26 TGFB3 CD1D CTSS COLQ CDC27 PROS1 SYT13 ATP2B4 GTF2A1 DRP2 TOP1 SLC3A2 NFYA YBX3 CLTA ALK DEFB115 COCH CXCL8 ADPRM EDNRA RND1 KAT8 ZBTB16 ATP6V1G3 ATP5F1A WWTR1 RASGRF1 SLC12A1 ICAM3 H3C1 CHAF1B FUS E2F1 GUCY1A1 MAGEE1 FBP1 CELF2 FLOT2 COX6C DUSP6 MGST2 CPNE6 POU4F1 ADAM10 SMC1A POMC PPP2R5B EIF3F PSMB2 DFFA NUP54 APOA5 BIRC3 OTX2 SEMA4D BCR ERCC2 IKBKG RAE1 TRAF7 CYP3A7 PPP3CC BCAR1 C1QA AHR ID1 CHEK2 FUT5 KRAS KCNA2 PSMC3 FGF9 HDAC9 DHX16 CSK GBA2 GTF2A2 ATP6V0D1 CXCR4 FYN GP1BA LOXL1 AMIGO2 FLNA MRPS12 RAD51 MCM7 NRP1 CFLAR BPNT1 SLC22A6 GLS2 PTK2B SERPINA5 SDHAF3 NUP214 TAS1R3 COX6B2 WRAP53 PFDN2 DES DHCR24 CDKN2D HTR1F UBE2A PSMB9 PCDHB6 IFNA7 NMNAT3 CDC23 STMN1 ADORA2A DIS3 STIM1 IL1R1 TRAF6 FLT4 CLDN4 PNLIPRP1 HLA-DRB5 PIGK ASS1 GABBR2 TNIP1 CAP2 BMP2 PRMT1 ARHGAP4 CCL22 AVP ITSN1 CACNA2D1 TM4SF4 CCNB2 BID ERG28 VPS4B FGD2 ALOX12B FANCE GBF1 MYH9 ITLN1 HMOX1 ITPR3 ATP2C1 TPR GBGT1 ADORA1 CTSV FST ATP7A CDK8 SLC7A6 GET3 PCSK7 DCTN2 POLA1 FAM107A PIK3CG MAP4K3 EIF4G2 AVPR1A IGF2R CDC25B ICOS TPST2 MAN2B1 UCK2 SLIT1 CDKN3 PF4 C8B SULT1E1 SRSF10 PPEF1 ESRRA KHSRP KNL1 RAP1A ASL CDK3 NDUFA13 HNF4A MET GATA2 DYNC1LI2 CEP72 TRPC1 VIM PSMC4 PDE4D ADCY9 DDAH1 NCBP2 SLC24A1 FIZ1 ARAP1 TGFBI CXCL1 ERCC3 MUC2 TAF1 ECD APOC2 DMC1 GNAI2 MAP4K1 CACNG4 CAMK2A ACP5 PYGB KCNJ4 BRCA2 KHDRBS1 SMURF1 SMG7 PIGO AGL GPS1 ELOC BAX SLC25A13 MYC AVIL B3GALT6 EIF3J SERPINB7 N4BP2 CCKBR TMED10 KCNIP2 IL4 COL9A1 SPHK2 GTF2F2 FGB TFDP1 STRADB CNR1 CYP2R1 RFC2 ASAH1 HLA-C PSMC2 MAP2K6 CHIA RPS6KA1 FCGR2A BCL2 BAK1 CYP4F2 HNRNPK RNF144B H2AC7 CHUK PIK3R1 CLDN22 ALDH7A1 H1-2 ACVR2B SDHB PRG3 STK4 SLC25A12 MAP3K2 HDAC5 EPHA3 NPM1 SCIN AGPS HSP90B1 CFB CAMK4 ECPAS CCR8 CALCRL BTF3 NUP58

Column: 41598_2018_25357_MOESM4_ESM.xlsx-Pathway_database-Unnamed_29
Caption: we queried the induced DE genes in the MSigDB database32. Nine of the top 1**5**  Supplementary table 5
Genes (1051): DDAH2 MAX ATP5F1E NARF DRD5 GAL3ST1 NUP58 TP53 CD81 NNAT AKAP13 INHA KIN EDF1 NR4A2 SCUBE1 EIF2A MAP4K5 NPR1 ATP8A2 SLC9A5 NT5E PTF1A CRKL PAK6 CCKBR EPHA4 AGO3 ATP7B EHHADH CBL ICAM4 CAPZA2 GNG10 FABP1 MAP1S CASP3 C5 COL4A2 HS3ST2 ITGA1 HACD3 PIGH SUV39H1 MPST INS LPCAT1 CHFR MDM2 RPS6KA1 EIF4G1 L3MBTL4 CYP8B1 PDE1B CDC42BPB COG7 MOB1B CLDN19 GP5 PSMC1 ADORA2A APOL2 EIF4B PDPK1 PCYT2 DHCR7 ATP6AP1 MADD GLA NUP50 BCS1L RARS1 CCL23 SPRR2G IFNA5 PSMA7 PMS2 SLCO1B3 USE1 FGG PSMA3 SLC43A1 ATF4 GPT EXOSC1 RAMP3 GNB2 BCL2L1 KALRN GTF2H1 ADORA2B ARFGEF1 ATXN1 THBS2 GDF5 KCNK6 CTNNBIP1 CAVIN1 RPS15 SMURF2 CCL11 S100A6 RFC3 IGF2R BAX BDKRB1 AIMP1 SULT1B1 ERCC6 P2RY12 MAPK7 PPA1 COX7B PTPN11 STAG3 SH2B2 TOPORS PARD6A RPL18 UBE2D2 FGFR3 GPD1 MDH1 TRPC5 CACNG1 MALL TAF6 CASP9 CCND1 PEX11B PSMB2 SDC1 FOXH1 EHF CACNA1S ZAP70 RNASEH1 PRKACA PDE7A CDK5 CEBPA SLC30A3 BMPR1A MANBA SRGN GPD1L TRAT1 CHST12 EDNRB KCNH3 DYNC1H1 GPX3 PDHA1 COL9A2 BCL2 CCL2 PSMC5 ORC4 RANBP3 CXCL1 IL31RA ARIH2 GAB2 CDC42EP2 NTNG1 DYNC2H1 CBLC TPD52L1 NAMPT AMACR PGLYRP1 GNB4 PREB EIF2B5 CHST4 RAP1A CD40LG NMT1 SLU7 PRKACG ATG4D UBE2V1 NOTCH3 C1GALT1 CFHR1 CADM3 RAF1 KLF4 CHEK2 CTCF TRAF6 COL1A1 TPI1 HPS4 IFNLR1 XYLB UBE2D1 PIGY DSCAML1 FKBP1A SELENOS CDKN1A RAD50 H2AC8 ATP2C1 PANK1 NFAM1 GBA3 H1-3 ERLIN2 SMAD4 GABPA ZNHIT3 GNAI3 CABP1 BPY2 HUWE1 HDAC7 SSTR1 IKBKE PEX12 UGP2 CAPG CHRM2 SMS PPP1CA GSTM4 POLRMT INSR HK3 INPP5J IL22RA1 PABPC1 PGR ROCK1 ERP44 SMARCB1 UBE2E1 CAV2 BIRC5 TGFB2 HLA-DMA MGST2 NF2 DCTN3 STAT5B CDK10 HIC2 PFKP ATP2B3 ALS2 VCL CBX5 TPT1 ELF2 SMURF1 FCGR2B MAP3K20 CHIA ATP2B4 TSC1 GET3 GCGR RYR1 MTIF2 KLK8 MAP2K7 SNX6 NRIP1 DNAH9 HSD17B10 CTNNB1 ANKH CR1 CHUK ERCC3 GABRA2 CD24 KCNE1 MAP2K1 ATF6 PARD3 ERBB4 GDF10 CD209 MAPK10 APOC2 TAS2R1 FOXO3 HIP1 KCNA6 ICOSLG AMIGO1 BNIP3 CCL1 CDK9 SOS1 NF1 PNLIPRP2 MST1R SGCE MOV10L1 P4HA1 STARD5 PRMT5 BFAR UBE3A NUDT1 NMU ARL4D SLC22A5 TRADD BACE2 HS6ST1 NUP42 APP MYO9B SLC6A5 ANGPTL4 SIRT4 NGEF CYB5R2 NCBP1 CADM1 CDS2 BTG1 AS3MT KCNAB1 TYR PPT1 NFKB1 FGFR1 BAK1 MFN2 DUSP8 POLR2J CDC42 PSMA8 PNOC SORBS1 HDAC6 KCNE2 ST3GAL2 CDH2 ALG5 FGFR2 ID2 KPNA1 NLRC4 AZU1 ITPR1 ANXA1 PSMA6 VBP1 IFNA1 CXCL10 APBB2 SRC RHOA CD4 FBP1 CGA CDKN1B GTF2B CACNG4 VIP ENOX2 ATP11B B3GNT7 RDH11 PTPA TCF4 C1QB B4GALT5 CENPI SLC3A2 CXXC5 TNK2 GTF2F1 NCK2 SNAPC3 NRDC ARHGDIA LMNA RB1 PEX11A MBD2 HTR2C NEDD9 SUN2 BST1 FUT6 DMD C8G FST HMOX1 MYH11 GLI2 POLR2B CLDN1 CYP3A43 CCR9 NME5 SMARCD1 TIMM50 MMP2 AUH GPX1 DRAP1 CDC6 CCNE2 SYT1 CALCR ATP4A GHRH SPTLC1 CDC37 ABCC4 MAN1C1 BOLL CACNA1E SUMO1 CLOCK PIK3CA PIGA GTF2H4 AGT OXSM GTF2A1L NOAZFP CHRNB2 PRKCG THY1 CENPM BBC3 MX2 CEP76 GNPAT AIFM1 MAP3K5 POLR2K CLDN23 SLC24A2 SYK PRSS2 MYL6 MCM8 GNAL GNGT1 CXCL12 GABRA4 LDLRAP1 BCAR1 NPPB TLR1 TAF1 NDUFS3 SH2D3C FGF17 RASGRP1 MED12 PPP1R12B COL9A3 JUN PIGS GPC2 SHROOM2 GPR17 IFNA8 GPS2 KCNB1 UST MRPS15 ST8SIA5 RNF144B SPO11 CDO1 PFDN4 NUDT5 EIF3K VEGFA PSMC2 IL18BP PSMA4 PIK3CD GRIN2C FGD6 ADCY3 PLOD2 FYN STXBP1 GTF3C6 IL10 PSMB1 TPP1 PYGL CLDN20 LAMP1 C2 ALPK3 HNF4A DEFB116 RPL3 CCKAR H4C2 KCNC3 HTR2B DLC1 ABCG4 RPL10A CFD VTI1B RAPGEF1 PSEN2 CIZ1 GUCY1A2 KCNJ6 H2BC13 APC IL12B NPY ME1 EIF3F EGLN2 PEX14 MCM2 PSMB3 CDC25B CYP2B6 PCSK9 CACNB2 FBXW2 KRT7 KCNJ5 UROC1 CCL13 CYP4F3 ZBTB7B LRRC4C OR10A5 AOAH RPL27A PLA2G5 HAT1 CHRNB1 NCALD FBP2 BRAF CHIT1 MYL9 RPL13A APOD PPEF2 PRKN AMOT HBEGF CHRNB3 AMFR COG5 POLE2 POLR2L YWHAH MAS1 MAPK8 LAMB1 LTBP2 PPP2R3B HSPA1B TRIB3 CASP1 CLIP1 SRGAP2 DOCK2 ASMTL GRAP2 CCL25 ERN1 CACNG6 CLDN11 PSMC3 FOXL2 EIF4A1 SNRPF PGLYRP4 CDA IRS4 HNRNPH2 STAT3 HIF1A CENPQ PSG11 CDK1 NFKBIE RANBP2 COL4A3 SPDL1 PCDHB9 PRKCA IL1A BBOX1 MED27 BDKRB2 BNIP2 DPM2 IL18 BMP4 ATP6V0D2 CSTF3 TIMP2 CSN2 GCNT2 IL6R MAPK8IP2 EIF3G NUP62 BIRC3 HLA-F PIN1 BAIAP3 DNMT1 KNG1 TM4SF5 BCL10 SF3B3 SLCO2B1 FGF1 POLR2G H2BC11 DOK1 PF4 HYAL2 CREBZF RAC1 IL12A FCER2 GALR1 TMSB4Y STAB2 AURKA ERBB2 KLKB1 PPP2R2A SLC25A10 AKR1D1 MAP3K12 GNGT2 CST1 IKBKB NUP88 KCNJ1 BARD1 APRT NLRP2 CORT MAP2K6 NRP2 CCL3 PLA2G4C GYG2 MACROH2A2 FMO1 GNB3 COL2A1 CHEK1 B3GALT5 DHRS3 CD2 CYP26B1 CNTRL SERPINC1 FASLG E2F2 URI1 PSMC4 CYP3A7 CDC16 FCGR1A COL11A1 CABP4 RAD52 TMED2 BMPR1B COX6B1 SGPL1 CHI3L1 SULT2B1 FARSA ACTN1 SDHC YBX3 CASP8 ACVRL1 AHR TPM3 SUB1 CLTB TRAF2 ASIC3 EXOSC4 PLA2G2D XRCC3 MASP1 APOA1 PIK3CB PML FGF6 ATP6V1H IFNL1 DBF4 MTAP CBLB ERCC2 ROBO1 PRKACB CCL24 COX8A IL4 CLDN16 RBX1 KIF3B PSMB8 ARHGAP40 MAP3K6 DEFB103A SOCS1 ENO3 ATP2A2 CYP2S1 RPS6KA2 ERCC8 MT-ND5 DCTN4 NME1 COL9A1 SYNRG PTCH2 CACNA2D3 PLA2G4A ERG28 CROCC ACOX3 GLUD1 IFNA7 BTRC NDUFS4 APLNR BIK IL4I1 ASRGL1 CALD1 CDK3 SLC7A6 CUL4B H3C2 PRL CHRNA4 DFFB TIRAP CCT6B SOD1 SERPINB8 MAP2K3 TGFB1 TRIM23 TBP AP2A2 PIK3R1 HMGCS2 CALM3 PIP5K1C SLC4A3 PSMB9 NLRC3 H2BC5 RPA1 SLC7A8 ICOS POLA1 H4C5 CTSO CANT1 PPFIA2 CAMK2B RASGRF2 ARF3 NOS3 ANXA5 SORBS2 DPM1 PSMB10 DYRK1B MAP3K3 ITGA10 COL7A1 PKP1 SDHB CCNB3 GALNT18 PRKAR2B CACNB1 LYN CNR2 TNFAIP3 CRHR2 CUL5 H4C1 GNS NUP155 PARD6G ELK1 IL27 EIF3E PIK3R2 SLC25A13 PPIA PLA2G7 NFKBIL1 POM121 FOXN1 CLDN10 NCF4 GPI FXYD5 ACO1 PRG2 HLA-E TNFRSF25 MAP4K2 NFATC4 AVPR1B BOC ORC6 POLR2A GRB2 SLC12A2 BUD31 PTPN4 FGF2 RNF217 SLC25A15 ARAP3 COL4A4 ARFGEF2 TAF7 ATP5F1B ARF6 CALR HSD17B7 KRAS MMUT DOC2B EXOSC6 NLRP12 ADAP2 TGOLN2 NPM2 MAML1 NUP98 EDEM1 MAT1A UGT1A7 TNFSF15 C4BPB CDKN3 HLA-G IFNA6 GLS2 PSMD1 ITGB1 MAPK3 EREG BRIP1 CIRSR BRCA1 CLTA IL2 CRIPTO RFXANK TAOK3 KCNA3 ASPA BTK ALDH8A1 GH2 NRG4 CEP290 COX7A2L ACVR2B FEZ2 MTOR NCR1 LPAR2 TPST1 RGS3 IGF1 GATA3 RAD9A ALDH9A1 DTYMK LGMN SLC6A2 SIGIRR CTSA CCL20 DEFB127 STAT4 APOA5 SLCO2A1 ABCG1 IRF7 EIF4G2 FGD4 CDC25C CACNG2 MAML2 MGST3 STOM PYCARD CCL21 ALDH1A3 USP1 POLR3K GAD2 GALK1 EIF4H BABAM2 ANAPC11 PC ZNF675 HNRNPF MAN1B1 TOP2A HRAS CAMK2A LAT RHOG SRSF12 ATR MAFB PRMT7 MAPK1 KATNB1 MED16 CYCS LCK MAD2L2 HTR2A FRK TWIST2 PRKG1 EXT2 FOXC1 NHERF4 KIF5A HIRA ADCYAP1R1 HADHB CAMK4 CACNG5 TNRC6C CTSD SORBS3 CDKN2A ATP8B1 POLR2I POLR2D FHIT ATP1B2 APH1B RALB CNP MALT1 AKR1B10 ARHGAP4 ME3 SLC25A1 DGKB DGKZ HELLS PPARD ATP1A1 AGRN ACAT2 NRBP1 APOE NFYB C3AR1 SFTPD TGFB3 HNRNPM POU6F1 PIK3C3 GUCY1B1 JAK2 CA6 DAGLB PMM2 FAM32A FKBP9 CCR3 POLA2 CLDN5 AOPEP RNGTT ATP6V0E1 CXCL8 FANCF NEU3 ALOX12B AVPR1A MMP13 BCOR CALCB LCMT2 DFFA ADRB2 PIGU PPARGC1A SIT1 LBR SMC4 BMAL1 TRPC3 NCOR1 CLN8 ENPEP UCKL1 RCC1 GBP5 HDAC10 SDS TSPO COL11A2 SEC24D MAPRE1 PPP3CB SLIT2 SRSF5 DSN1 HLA-DRB4 ICAM1 ATP7A ADGRB1 ARNT2 GNG4 B3GAT2 NDUFA6 DHX38 LEF1 NOTCH1 DUSP12

Column: 41598_2018_25357_MOESM4_ESM.xlsx-Pathway_database-Unnamed_30
Caption: we queried the induced DE genes in the MSigDB database32. Nine of the top 1**5**  Supplementary table 5
Genes (1028): SLC4A1 BCL3 RPS15A ARF6 TGFB2 H2BC12 API5 ARFGEF2 FN1 NOL8 PRKG2 PPP1R9B C5AR1 TST EEA1 COG6 CR2 TSPAN7 PPIB CHST5 PRKAR1A TRHDE CBLB COX6B2 ROBO1 THEM4 TPSAB1 POU4F1 SRGAP3 ASNS NTHL1 DAZ1 KLKB1 ELF3 ADORA2B NR5A2 PSMA8 EPHB4 UHMK1 ST3GAL3 BAX GUCA1B ANKRD7 FGFR4 RGS4 DFFB GPAM ORC5 MED30 TAS2R10 RPS6KA3 ADORA1 UGT1A1 EIF4E SHH GTF2H2 SLC24A3 SYN1 COL1A1 H1-7 ATF4 APAF1 SDHC IL2RA PNPLA3 AUH ANG SFN ALS2 NLRP3 CDK5R1 C5 PRKCB NDUFA9 TIMELESS GNG11 CX3CL1 DEFB118 CHRNB3 BRS3 SOCS1 GSTA1 GNPDA1 ATRX CCL5 FARSB SYCE1 BNIP1 GPC3 AZIN1 BCL2L10 CDKN2D AURKC ITGA11 CABP5 BNIP3 KCNJ10 SCARF1 DPM2 COL4A3 AGO4 MYO3A NLRP1 ALDH2 DMP1 IL22RA2 NPR1 THRAP3 MBD4 PSMC5 PSMA7 ASH1L GNB4 SOD1 RFXAP BMP2 COLQ ABCG5 INPP5K ELAVL1 CACNA1F RASGRP2 CPT1A RAD51 PHLPP1 TBX3 MAML2 SH3BGR CCL26 HDAC1 CYP4A11 COL5A2 HOXC6 PTPRC JAK2 EED PCK1 MAP3K4 HELZ2 NEU4 PRKCD PRKX GRB2 ERCC6 TULP4 PCCA RAD1 PSMA4 BCL6 NFKBIL1 CCL24 MAML3 CHRNB4 CASR VAV1 CYP4F8 ADAM11 SIGIRR HTR2B CBX4 PEMT ERCC8 BDH2 CDC42SE1 GALNTL5 GPT2 TNXB PSMC4 CDK6 SMURF1 MTMR14 HDAC9 GHRHR CHEK2 USP11 BAD MAP2K1 AGRP SF3B4 MDFI PLCB1 LIMA1 ARHGDIB CCL20 ZNF136 CACNB3 CACNA1G PTPN6 LST1 ARHGDIA MYLK DR1 ATP4A BCAT1 MAP4K1 POMC CENPF SEH1L SRSF5 POLR2J DYNC2LI1 MAPK3 CNBP OPTN NUP85 PRKCA HNRNPH1 SLC22A6 TOP2B DHRS2 MAP2K7 KCNE2 NDUFS7 CCNG1 CD2AP MTIF3 FGFR2 CUL5 PDE7B MUSK GABRA3 CYP26C1 KHDRBS1 PIGV SCNN1A SCUBE3 UBE2D3 CLDN6 CIT SLC44A1 NGF CLIC1 IFNA8 CXCL11 RNASE3 PEX13 PANK2 NCOA1 LGALS1 TPST1 SRM IGF1R B4GALT6 CCL2 CCL13 CST2 CCL14 CENPN DUT H2BC11 IL1B ALG6 SMURF2 EIF2AK1 CCNA2 BNIP3L SERPINB9 EGLN2 CCL11 PELP1 DHX8 ASB1 CACNG2 SLA2 CRY1 ADORA3 HMGA1 TSC1 BMPR1B RBPJ MADD CLDN11 GK KCNA4 AR NMT2 CYP2U1 COMP HTR4 CARD8 CHRM2 H1-4 YWHAH PSMB10 ATF5 NOS1 RYR2 DYNC1H1 ABCG2 ALB TMEM168 SP1 DST CALCRL H3C3 ST6GAL1 RANBP9 ATP5MC1 FMO2 EDN2 CRTAM GNB3 LTF NDUFS4 CD207 DEFB128 NOTCH4 PRKACA FOXO3 GATA4 RNMT PIGB PDIA3 TARBP2 ELF1 ICOSLG H2AC14 ARAP1 CITED2 ATP8B1 GCLC BCL10 LPA PIK3R1 HLA-F NTRK1 FPR1 SLC25A12 ARHGAP44 MTR AHSA1 DGKA PCNA TARDBP IFNA6 ATP7B POLR2B CCDC88C HDAC7 GHR SLC25A22 INSR SLC7A7 HMOX2 ATF6B IQGAP1 FANCG BMAL1 PITPNM1 NAPA MSH2 RASGRP4 EXOSC7 MASP2 POLR2L CDC7 LMNB1 CDC25C NHEJ1 HLA-DMB CYP3A5 GSTM5 SMNDC1 DBI TAOK3 POM121 VEGFD IL20 CDH1 PIK3CB MPI VHL IRF8 GPX4 RPL18A TRPM1 BAK1 PSMC3 AMT KCNJ6 EXOSC1 PXN PRIM1 KCNMA1 HLA-G PDPK1 CLDN12 TPR KCNC4 PPT1 PGLYRP2 TNP1 ITGA1 H4C3 SRD5A1 COX7B TAF9 H4C6 FLNA CLTB ANAPC4 ATP4B ATP6V0A1 RAB3GAP1 AVPR2 MAPK8 SCT CLDN17 NCOR2 ACHE BRCA1 PURA RAPGEF1 PPIE ZNHIT3 CAV2 CKS1B TPPP CBY1 FIS1 CENPT TP53 VAMP1 PTEN MAPK11 AHSG CIB1 ZW10 COL3A1 CCL22 GRK5 CADPS BIRC6 NUTF2 DMBX1 ECE2 RPL10 TCAP CD24 PLEC CASP9 B3GNT5 GPX1 UBE2N SLIT3 ATP5IF1 CEPT1 PRMT7 H2BC14 RPS6KA2 MED13 GNA15 SLC12A3 AIP GRPR CLDN3 SDC2 DLD PDCD7 MAT2A CABP2 ATP8B3 KIF5B PLA2G15 PPP1CB IL33R C9 MASP1 HSD17B14 INPP5J NOD1 PSENEN SLC43A1 BIRC5 THY1 HSD17B8 CHIT1 CSGALNACT1 CFD GATAD2A TPST2 TWIST2 KCNA7 HNRNPU SLC6A6 NR2E3 TCEA1 IL12A OAS2 CCR4 E2F3 CTSE AP2B1 GNAO1 B3GALT6 GABARAPL2 GNGT2 CYP2C18 GDF6 CACNB2 FST URI1 SSTR2 ID3 AMBP TNFSF10 NDUFS1 KIF4A HAO1 EIF3F ELOB APP MGST3 HCN2 NDC1 PAK5 CLDN22 HLA-DRB5 HDAC11 GALR3 STAT5A DYNC1I2 ACVRL1 CDC16 SERPING1 HDAC4 PIK3C3 CLDN10 SNRPG CFH SHMT1 BPHL DCTN2 RAB13 EXO1 FGD5 CDKN2A RPL30 PLA2G4A MYH14 NUMA1 TRPC4 LAX1 PPP2R3A TRAF2 DNAJB13 FSHB FEZ1 MAPT CLDN2 EIF2B5 CHMP1A APOE TOPBP1 CDC42BPG PRKCI GUCY1A1 CTAG2 CTNNA1 CYC1 CDC27 SPTLC2 FGF5 DDO EXOSC2 POLR2H TLR3 SDCBP UGT1A8 CCND2 BPTF SRSF6 INHBA OGA MYL6B MDH2 PEX12 GYS2 CDC42EP5 SLC4A4 H4C2 HIBADH ERCC3 POLR2K PIF1 PIK3CD ESRRG PSMB1 FOXO1 CACNG3 VIPR2 AOC3 HADHA NUP42 ATP6V1B2 LMAN1 CAMK2B STAG3 BTG2 ATXN3 PLA2G6 IL31RA STAT4 CCNA1 MKNK1 MCM10 DOCK4 NME6 EXOSC5 PSMB3 MAPK10 GPD1L ICMT ALG1 P4HA2 IFNB1 SLC25A15 FGF20 SGPP1 BUD23 ST6GALNAC1 ADRB3 CYCS NUP93 GHSR RPL15 LAMP2 CFTR HMGCS1 POLR2E NET1 COPB1 CRIPTO MT-ND1 NCBP2 ARHGAP4 CALR OXSR1 PTPN5 PPA2 ITPR2 OR10A6 RPA2 PPM1A CACNG5 S100B KCNK1 DPM3 CTCF CARTPT ECM1 BIRC3 GNG5 ATP2B4 MCM2 ATP1B3 FBP2 MED17 AQP1 BRD2 MMP9 L3MBTL4 CXCL12 TNF EGF SLC25A10 CCKBR IVL BARD1 ITSN2 EIF3H LCK PPP3CA KCNAB3 RPL28 MRPS16 PSMA5 TLR8 GRIN2D CBL IFNA7 MAP3K7 IFNG CHUK OLA1 DRD1 RINT1 SPRTN SLCO3A1 EREG RPL18 ARF3 KCNH4 CASP8 PPIA PARD6B SEC31A CUX1 CRIP1 EGR1 ADCY7 SUPT16H PYGM NAE1 SMAD7 GABRA6 TRIM14 EMD BACE2 BMP4 IL12B FUT7 CLEC4M UPF1 PIK3R3 LRAT IFNL1 PKMYT1 EIF4A1 ARPP19 IL27 CXCL10 PARN FADS1 MAP3K9 GBP6 CPSF6 TRAF6 TLR10 AKR1C1 PSMC1 HRAS CAPZA1 HS3ST3A1 ERN1 ADGRB2 MYC PSMC6 ARFIP2 SLC6A3 MT3 TMED10 L2HGDH CAMK4 PHPT1 CUL1 FGF7 RIPK2 NUP188 SH2D2A VPS45 GCK BDKRB1 PLOD3 CREG1 MAN1C1 MAT2B POLR1H BRAF SRPK1 GIP CD72 MC2R CHRM1 PIK3CG SMAD5 IL18 PPP3CC AMOT COL18A1 MAP4K3 PSG3 PRKACG ATP6V0E1 RSF1 SHC1 PRKCQ GTF2E1 LSM1 ROCK1 APOA2 OTX2 CETN2 LEMD3 MID1IP1 IL6ST MCM3 SLC9A6 CCDC88A ERCC6L TRIM24 GALC PRDX3 STARD6 PSMB9 ITGA3 HELLS RFC4 ANAPC11 ASIC4 MAP2K4 FPGS CWC15 VPS9D1 GLCE THBS4 ARFGAP3 PSMD10 CDK5 NR4A3 TRAF7 COL4A2 DIABLO ACTN2 CHRM3 GNB5 ACSL1 CCT8L2 MAOA NLRP12 POLE3 SUV39H2 MLST8 SNAPIN FOXO4 FBP1 POLR2C EIF4G3 INMT PRG2 FGF18 BUD31 CDKN1B PIK3CA HIP1R EXOC5 INA RPS6KA1 CAPZB KPNA2 RANGAP1 PSMB4 SORBS3 PIGZ BMP7 UBP1 IL5 DCT CTSS EIF4A2 IFI30 PPP2R3B GTF2F2 C2 DLGAP5 MMP14 NFKB1 IL4 FCGR2C GRM4 DBNL TGFBR3 COL4A4 SIAH2 PSMC2 RALBP1 ORC1 PRKCG GJB5 SDHD TNK1 COL8A1 GTF2F1 NRTN ARFIP1 LDB1 CAPN3 PITPNM3 ATG3 CAMKK2 AVPR1B TSSK6 DERL1 RAD54B HNRNPK MPV17 EXT1 NPC1L1 NASP CLGN CEBPG ALDH5A1 LY96 ROBO2 MTRR CACNA1A COX8A NTNG2 ITGA2 PNKP ALDH18A1 LEP CACNB1 NFKBIA TJP1 PRKACB TSPO ASRGL1 XIAP PRMT8 RARS2 NOS3 GDF5 DHFR ANXA1 FGFR3 RELA PAICS DPM1 DUSP9 LTB4R PAH BCKDK CHIA TSC2 MALT1 CLTC CHRNA6 BCL2 PIGK RAN CASP5 NEDD4 ALPK3 CA7 CACNG7 IKBKE MYH9 MBIP COL9A3 PFDN5 KRAS STX12 MAP3K1 HDAC10 ZNF675 MT-ND6 APC PCNP EIF2AK3 IFNAR1 ATP1A2 AGTR1 SLC7A9 BRK1 HCK RPS10 POLE PLD1 SURF1 RIT1 PIGT NUP54 FCGR2A TGFB3 DCK DGKD SIRT5 CHST13 CDK2 MAN2A1 RNF217 CNTN4 RAC1 CD81 PLA2G2E IFNA10 EIF5A PYDC1 TERF2 RNASEH2A TUBG1 ACO2 ITK GNAL ICAM2 PPP5C EIF3G SNAPC4 UGCG ATP11B CCL21 FLOT1 GP6 ATP2C1 OR10J5 E2F1 INO80 SGCG RAE1 CDC42 TMSB4Y GDNF TAF6L NUCLEOLIN AIFM1 ABCC5 EPHA5 EPHX2 MAPK1 SYK NELFB MYLIP CHST1 CDC20 RFT1 GLUD2 GPAA1 AIMP1 B3GNT8 KCNC2 GLRX2 PDHB CAMK2D FGF10 AFTPH XRCC5 ATP1A1
